Source: Rummagene, which extracts columns of genes from supplementary tables. Genes are given as human symbols even where the study used another organism, and not in the table's order.

Genes (14): ACTB, BAX, BCL2, CASP1, CASP3, IL18, IL1B, IL6, MAPK1, MAPK8, RELA, RELB, SIRT1, TNF
Column: Cytojournal-21-32.nxml-Table_1-Gene

Paper: PMC11474752
